Source: Rummagene, which extracts columns of genes from supplementary tables. Genes are given as human symbols even where the study used another organism, and not in the table's order.

Genes (8): ACVR2A, DPY19L2, DRC9, IFT81, PIWIL1, SLC26A8, SMC1B, TTLL5
Column: rsos180413supp4.docx-0-Gene_Symbol
Caption: Table S4 Primers of 8 validated testis derived circRNAs for general and quantitive RT-PCR

Paper: PMC6083711
